Paper: PMC11960188
Source: Rummagene, which extracts columns of genes from supplementary tables. Genes are given as human symbols even where the study used another organism, and not in the table's order.

Column: sj-docx-1-ini-10.1177_17534259251331385.docx-0-Supplementary_Table_S1_qPCR_primer_sequences_and_experimentally_determined_PCR_efficiencies_for_all_reported_genes_in_the_present_study
Genes (70): NFKB1, IRF3, OAS1, IFIT3, IL15, TAP1, SELL, C4A, IRF9, MAVS, IL1B, CD163, MUC4, SAA2, HERC5, CCL5, MUC15, IRF7, IFITM3, IFNG, IFI44, MX2, CXCL11, MUC19, IL18, KPNA2, HMGB1, OASL, IL1A, BCL2, STAT1, IFNB1, SLA2, SLA, XPO1, S100A7, CXCL9, ISG15, KPNB1, TGFB1, IL17A, GBP2, PTGS2, MUC5AC, MUC20, USP18, ISG20, MYD88, TLR3, TNF, CCL8, MUC12, TNFAIP3, IFNA1, CXCL10, IL1RN, PRPF8, GZMB, MX1, GBP1, TLR7, IL12B, MUC5B, TMPRSS2, IRF1, TLR8, IFIT1, IL6, CCL2, CTNNB1
